Gene lists read by software from the paper's tables and supplementary files (Rummagene). Names were converted to human gene symbols, whatever the organism studied; row order is not kept.

Genes (42): ACTBL2, ADA, APRT, BBOX1, BST1, CALM3, CAND1, CAV2, CCNA1, CCT4, CCT6A, CDC5L, CETN1, CTBP2, CTNNB1, CUL1, DCAF12L2, DPP4, DYRK1B, HNRNPA1, HSPA8, IDH3B, IQCB1, MDM2, METTL25, MYO1C, NOS3, NOSIP, PCBP3, PDIA6, PDP1, PDXK, RAB35, RBBP8, RPS13, RPS8, SDHA, SDHAF4, SDHB, TMLHE, TP53, VHL
Column: 41598_2026_70293_MOESM10_ESM.csv--T1hr

Genes (43): AARSD1, AK5, BCAS1, BTRC, C5orf46, CALU, CD81, CISD3, CRLS1, DTYMK, ECH1, EGLN3, F2RL1, FAM153A, FBXL22, GGCT, GRSF1, JUP, MCCC1, MCCC2, MOGS, MORC3, NAT14, NCKAP5L, ORMDL3, PCCB, PPCS, PRKACA, RAC1, RAP1B, RIN3, SKP1, SLC39A5, SPTLC1, SQSTM1, STAU1, TAT, TKT, TSEN2, UBE3A, UPP1, YWHAZ, ZNF710
Column: 41598_2026_70293_MOESM10_ESM.csv--T3hr

Genes (51): ACAD9, ACHE, ADGRB3, ATP5PB, BBOX1, BCAT2, BST1, CACNG6, CCNA1, CHDH, CHKB, COXFA4, CPT2, CTBP2, CTNNB1, DYRK1B, ECSIT, EEF2KMT, HARS2, HNRNPA1, HSPA8, IGSF10, IMMP2L, LRPPRC, MDM2, METTL25, MTG1, MYG1, NDUFA13, NDUFA5, NDUFAF8, NDUFS2, NDUFS3, NDUFS5, NDUFS7, NOS3, NOSIP, OR14C36, OR6J1, OXCT1, OXNAD1, PCBP3, PHOSPHO1, PRSS35, RBBP8, RPUSD3, SHMT2, THBS3, TIMMDC1, TMEM70, YBEY
Column: 41598_2026_70293_MOESM10_ESM.csv--T6hr

Genes (61): ACTB, AKR1A1, AOX1, APP, BCAP31, BTRC, C5orf46, CAND1, CARM1, CAV2, CCT2, CCT5, CDC5L, CNGB1, COPS5, CUL1, CUL3, CYB5B, DCAF7, DDC, DHODH, ESR1, F13A1, F13B, F2RL1, FAM20A, FARSA, GOPC, GPD1, HDC, IDH3A, IDH3B, IDH3G, ISG15, MORC3, MYC, NEK4, PDP1, PLOD2, PPCS, PRH1, PRH2, PTPRR, RAB35, RIN3, SAMD8, SDHA, SDHAF4, SDHB, SDHC, SIRT3, SKP1, SLC39A5, SNW1, SPTLC1, SUMO2, SYNCRIP, TKT, TMLHE, TP53, VDAC2
Column: 41598_2026_70293_MOESM10_ESM.csv--T24hr

Genes (94): BST1, CALM1, CALM2, CALM3, CAND1, CDC5L, CDK2, CETN1, CETN3, CLEC4E, COPS5, COPS6, CRTC2, CTBP2, CTNNB1, CUL1, DCAF12L1, DCAF12L2, DCPH1, DNAAF4, DNHD1, DPP4, EFCAB11, EGFR, ESR2, ESS2, FAM120B, GRB2, GSTM3, H4C1, H4C11, H4C12, H4C13, H4C14, H4C15, H4C16, H4C2, H4C3, H4C4, H4C5, H4C6, H4C8, H4C9, HNRNPA1, HSP90AA1, HSP90AB1, HSPA5, HSPA8, IKBKG, IMPDH2, IQCB1, LBH, LMNB1, MAP3K3, MAPRE1, MDM2, MKI67, MYC, MYH9, MYO1C, NES, NOS3, NOSIP, OR51F2, PCYT1A, PCYT1B, PDIA6, PDLIM7, PLS1, PPP2CA, PPP3CB, PPP3CC, PPP3R1, RALA, RBBP8, RCAN1, RCAN2, RCAN3, REL, RGS22, SGSM1, SIK1, SIK3, SPINT2, SPRR3, SRBD1, SYNC, TCF4, TCP1, TMEM200A, TP53, TRAF6, VIM, YWHAG
Column: 41598_2026_70293_MOESM4_ESM.csv--week6

Genes (82): ACAD9, ALDH1A1, ALDH1A2, ALDH2, ATF2, ATP2A3, ATP5F1D, ATP5PB, ATP5PO, BTN2A1, BTRC, CALR, CANX, CAPZA2, CBS, CDC42, CHRM4, COX4I1, COXFA4, CPT2, CS, CTSS, DHRS4, DRD2, DYNLL1, EGLN3, ENG, FBXW11, FLOT1, GATM, GOLT1B, HARS1, HSPE1, IL17RC, IMMT, IPO11, IREB2, JMY, JUP, KBTBD7, KCTD3, LRRTM1, LYPLAL1, MAPK6, NDUFAF8, NDUFS3, NDUFS7, NOTCH2NLA, OAT, OCIAD1, OCM, OPRM1, PCDHA3, PDHA1, PDIA3, PDIA4, PDLIM5, PGS1, PLIN3, PLK1, PNPLA8, RAB5A, RAB9A, RAC1, RIN3, RTN4, SFXN1, SHMT2, SIGLECL1, SLC35F6, SOD1, SOD2, TBC1D22B, TCTN2, TEX101, TYW1, UBA2, UPK3BL1, UPK3BL2, VAPB, VIPR2, YIPF3
Column: 41598_2026_70293_MOESM4_ESM.csv--week12

Genes (76): AARSD1, AIFM1, AOX1, APP, BRIP1, CALM3, CALU, CCT2, CDK2, CETN1, CETN3, CTNNB1, CYLD, DCAF12L1, DCAF12L2, DNAAF4, DPP4, DPYD, ESS2, FARSB, FBXO6, FLNC, GOPC, GRSF1, GSTM3, HNRNPA1, HSP90AA1, HSPA8, HSPD1, HTT, IAH1, IKBKG, IMMP2L, IQCB1, IQGAP1, KRT8, LMNB1, MATR3, MDM2, METTL3, MYC, MYH9, MYO1C, NANP, NOS3, NOSIP, NSUN2, PAICS, PCDHB15, PDIA6, PLS1, PMS1, PPP1CB, PPP2CA, PPP3CB, PPP3R1, PRKACA, PRKN, PYROXD1, RANGAP1, RPA1, SLC25A19, STAU1, TAT, TCF4, TCP1, TOP3B, TRAF6, TRIM28, UBR5, UCK1, UCK2, UPRT, VTN, WDR4, WTAP
Column: 41598_2026_70293_MOESM4_ESM.csv--week18

Genes (81): ACAD9, AGXT, ARRB1, ATP2A2, ATP5F1D, ATP5ME, ATP5PB, ATP5PD, ATP5PF, ATP5PO, BTRC, C3AR1, CAPZA2, CBS, CDC50B, CHRM4, CKMT1A, CKMT1B, CKMT2, CNDP1, COX4I1, COX6A1, COXFA4, CPT2, DHRS4, DKK3, DOCK8, DRD2, ECSIT, EI24, FBL, FBXW11, FLOT1, GOLT1B, HIF1AN, HLA-DPA1, IMMT, IPO11, IPO13, IREB2, ITGA8, JUP, LARP7, LRPPRC, MAT1A, MNDA, NDUFA13, NDUFAF8, NDUFS3, NDUFS7, NME2, OCIAD1, OCM, OPRM1, OS9, PDHA1, PDLIM5, PLIN3, PTDSS1, RAB9A, RAC1, RAF1, RIN3, RTN4, SFN, SFXN1, STOM, UBA2, VAPA, VAPB, VDAC1, VIPR2, YAP1, YIPF3, YWHAB, YWHAE, YWHAG, YWHAH, YWHAQ, YWHAZ, ZBTB24
Column: 41598_2026_70293_MOESM4_ESM.csv--week24

Genes (97): AGR2, ATP2A3, CALM1, CALM2, CALM3, CALR, CAND1, CCT3, CDC5L, CDK2, CETN1, CETN3, CFTR, COPS5, COPS6, CTSS, CUL1, DCAF12L1, DCAF12L2, DNAAF4, DPP4, EGFR, ERBB2, ESR2, ESS2, FAM120B, FN1, GRB2, GSTM3, H4C1, H4C11, H4C12, H4C13, H4C14, H4C15, H4C16, H4C2, H4C3, H4C4, H4C5, H4C6, H4C8, H4C9, HDAC1, HSP90AA1, HSPA5, HSPA8, HSPE1, IKBKG, IL17RC, ILK, IQCB1, KBTBD7, KRAS, LMNB1, LRRTM1, LYPLAL1, MAD2L2, MAP3K3, MAPRE1, MKI67, MYC, MYH9, MYO1C, NEK4, NES, NOS3, NOSIP, OAT, PDIA3, PDIA4, PDIA6, PDLIM7, PLS1, PNPLA8, PPP2CA, PPP3CB, PPP3CC, PPP3R1, REL, SH2D3C, SIGLECL1, SIK3, SLC35F6, SNW1, SOD1, SOD2, SPINT2, TBC1D22B, TCF4, TCP1, TCTN2, TP53, TRAF2, TRAF6, VIM, ZC3H18
Column: 41598_2026_70293_MOESM4_ESM.csv--week30

Paper: PMC13554103
